Paper: PMC12056983
Gene lists read by software from the paper's tables and supplementary files (Rummagene). Names were converted to human gene symbols, whatever the organism studied; row order is not kept.

Column: 12890_2025_3687_MOESM1_ESM.docx-1-Mutation
Genes (5): ALK CCND1 EGFR MDM2 PTEN

Column: 12890_2025_3687_MOESM1_ESM.docx-2-Gene
Genes (31): ABCB1 ARAF ARID1A ASXL1 ATM ATR ATRX BRINP3 CBL CDH23 EGFR EPHA3 ERBB3 EXT2 GRIN2A HCLS1 HGF KEAP1 LRP1B NOTCH1 NTRK2 PCK1 PIK3CA PIK3R2 PRKN RB1 RBM10 RET ROBO3 SETD2 TP53

Column: 12890_2025_3687_MOESM1_ESM.docx-3-Gene
Genes (12): AR ARID1A ASXL1 BRAF EGFR EPHA3 ERBB2 KRAS LRP1B MET NFE2L2 TP53
